Paper: PMC10906917
Gene lists read by software from the paper's tables and supplementary files (Rummagene). Names were converted to human gene symbols, whatever the organism studied; row order is not kept.

Column: sciadv.adi6462_sm.pdf-0-Coefficients
Genes (8): C12orf57, C2, C3, C4A, C5, C6, C7, C9
